Paper: PMC9263085
Source: Rummagene, which extracts columns of genes from supplementary tables. Genes are given as human symbols even where the study used another organism, and not in the table's order.

Column: fonc-12-919436.nxml--Gene_symbol
Caption: methods. The biological functions of 15 genes integrated into the signature are presented in **Table 1**  Gene list of the 15-gene signatureCD86CD80CD244IL2RAHAVCR2ENTPD1CTLA4ICOSLGALS9TIGITCSF1RBTLALTAIL10RB
Genes (14): CD244, ENTPD1, ICOS, CD86, IL2RA, CTLA4, LTA, IL10RB, LGALS9, CSF1R, HAVCR2, TIGIT, CD80, BTLA
